Paper: PMC8695497
Source: Rummagene, which extracts columns of genes from supplementary tables. Genes are given as human symbols even where the study used another organism, and not in the table's order.

Column: Data_Sheet_1.xlsx-S7-Supplementary_Table_S7_The_chromosome-by-chromosome_distribution_of_imperfect_microsatellites_in_the_cabbage_genome; Data_Sheet_1.xlsx-S8-Supplementary_Table_S8_The_chromosome-by-chromosome_distribution_of_perfect_and_imperfect_microsatellites_in_the_cabbage_gene; fpls-12-726084.nxml--Linkage_groups
Caption: A total of 32 cabbage genotypes (**Supplementary Table S1**)  Click here for additional data file
Genes (7): C4A C2 C6 C5 C3 C7 C9
